Paper: PMC9980136
Source: Rummagene, which extracts columns of genes from supplementary tables. Genes are given as human symbols even where the study used another organism, and not in the table's order.

Column: nihpp-2023.02.23.529755v1.nxml--Feature_Name
Caption: tissue predictor trained on a combination of structural features and genes from GTEx samples (**Table 2**)  Ranking and description of features found most informative in the breast tissue predictorThe twenty-five features that contributed most to the random forest model predicting normal breast tissue from structural features and gene names of GTEx samplesFABP4APODSAA1Number of glutamines in protienAZGP1Number of threonines in conserved regionsCD59Number of phenylalanines in conserved regionsRPL23XBP1Number of serines in proteinMGPVIMTIMP3TXNIPC7IGFBP4SERPING1Number of glutamic acids in proteinPNPLA2C10orf10Number of glutamic acids in sheet regionGSN
Genes (17): APOD XBP1 TXNIP PNPLA2 DEPP1 VIM TIMP3 C7 RPL23 SAA1 IGFBP4 GSN SERPING1 AZGP1 MGP CD59 FABP4
